Paper: PMC3025816
Source: Rummagene, which extracts columns of genes from supplementary tables. Genes are given as human symbols even where the study used another organism, and not in the table's order.

Column: v1.xml-Table_1-Symbol
Genes (16): ATF7IP, AXL, B2M, CBX5, CCBE1, CD74, DIXDC1, EYS, GTSE1, HLA-A, HLA-E, IL17RA, MAFF, PRXL2A, SLC31A1, VDR
